Paper: PMC9325901
Source: Rummagene, which extracts columns of genes from supplementary tables. Genes are given as human symbols even where the study used another organism, and not in the table's order.

Column: main.nxml--Gene
Caption: gene expression was carried out using the 2-ΔΔCT formula and presented as fold change. **Table 1**  Primers for the specific genes used in the qPCR analysisCLEC7ATLR 2TLR4TNFIL-12IL-10BECLIN 1ATG9SQSTM1GABARAPGABARAPL1GABARAPL2NLRP3IL-18IL1-βGAPDH
Genes (11): CLEC7A, GABARAP, GABARAPL1, GABARAPL2, GAPDH, IL10, IL18, NLRP3, SQSTM1, TLR4, TNF
